Paper: PMC6499003
Gene lists read by software from the paper's tables and supplementary files (Rummagene). Names were converted to human gene symbols, whatever the organism studied; row order is not kept.

Column: fncel-13-00168.nxml--Unnamed_2
Caption: ionotropic and metabotropic glutamate receptors (iGluRs and mGluRs) in cerebral ischemia have been discussed (**Table 1**)  The roles of different glutamate receptors in cerebral ischemiaGluN2AGluN2BGluN2CGluN2DGluN3AGluN3BGluA2-containing AMPARsGluA2-lacking AMPARsGluK1GluK2GluK3GluK4GluK5mGluR1mGluR5mGluR2mGluR3mGluR4mGluR6mGluR7mGluR8
Genes (11): GRIK1, GRIK2, GRIK3, GRIK4, GRIK5, GRIN2A, GRIN2B, GRIN2C, GRIN2D, GRIN3A, GRIN3B
